Source: Rummagene, which extracts columns of genes from supplementary tables. Genes are given as human symbols even where the study used another organism, and not in the table's order.

Genes (6): EXOSC1 EXOSC10 EXOSC2 EXOSC6 EXOSC8 EXOSC9
Column: 12887_2022_Article_3617.nxml--No
Caption: Participants were seven male and seven female adolescents with a mean age of **1**  Participants’ characteristicsp1p2p3p4p5p6p7p8p9p10p11p12p13p14

Paper: PMC9487047
